Paper: PMC5207799
Gene lists read by software from the paper's tables and supplementary files (Rummagene). Names were converted to human gene symbols, whatever the organism studied; row order is not kept.

Column: v1.xml-Table_1-Protein
Genes (15): AP2A2 ENO1 ENO3 FABP3 FH GSDME HMGB1 NACA NSF POLR2B RAD50 RPL12 RPL32 SLC25A17 TUBB4B
